Paper: PMC9947493
Gene lists read by software from the paper's tables and supplementary files (Rummagene). Names were converted to human gene symbols, whatever the organism studied; row order is not kept.

Column: Table_1.DOCX-1-WGS_10-SNPs
Caption: Hospital of Zhejiang University from 2010 to 2012. Detailed clinical information is shown in **Supplementary Table 1**  Click here for additional data file
Genes (6): GPANK1 C6orf47 PRB3 MSH5 CLIC1 BAG6
